Paper: PMC6056728
Gene lists read by software from the paper's tables and supplementary files (Rummagene). Names were converted to human gene symbols, whatever the organism studied; row order is not kept.

Column: Table_2.docx-0-Gene_name
Caption: Click here for additional data file
Genes (8): CD28, COL1A2, EIF2AK2, IL17RE, ISG15, RGS5, RPS4X, RTP3

Column: Table_5.docx-1-Abbreviated_gene_name
Caption: Click here for additional data file
Genes (7): DHX58, EPSTI1, HERC4, IFIT1, RNF213, RTP3, STAT1

Column: Table_5.docx-2-Abbreviated_gene_name
Caption: Click here for additional data file
Genes (12): ACTB, COL1A2, IFI27, IFI44, ISG15, NUP133, RDH13, RPS12, RTP3, SACS, TRIM21, ZNFX1

Column: Table_3.docx-0-Abbreviated_gene_name
Caption: Click here for additional data file
Genes (10): ACTA1, ACTB, ANGPTL7, ANXA3, COL1A2, KLHL20, LITAF, NUP133, PTCHD1, PTGES

Column: Table_3.docx-1-Abbreviated_gene_name
Caption: Click here for additional data file
Genes (5): CEMIP, MCAM, NME1, OBSCN, SEMA3A

Column: Table_7.docx-0-Short_name
Caption: Click here for additional data file
Genes (15): ACKR3, BTK, CD163, CD28, CEACAM5, CXCL12, CXCR4, IL17RE, MCAM, NCR3LG1, RGS5, TRAF3IP3, TRIM39, TSPAN7, TSPAN8

Column: Table_7.docx-1-Short_name
Caption: Click here for additional data file
Genes (12): ALOXE3, BCL6B, C1QTNF9B, C3, FCGBP, GIMAP4, IGSF11, MAL, MMD2, PRSS27, PSCA, SCN2A
